Paper: PMC10208982
Gene lists read by software from the paper's tables and supplementary files (Rummagene). Names were converted to human gene symbols, whatever the organism studied; row order is not kept.

Column: 41586_2023_6049_MOESM4_ESM.xlsx-Sheet1-Human_gene_name
Caption: Aquarius mutant K829A (IBC(K829A)). This mutant stalls the spliceosome before branching6 (Extended Data Fig. **1**)  Supplementary Data 1
Genes (79): SLC4A1AP LSM3 SNRPD3 DSG1 PNN SF3B3 ESS2 CWC22 RBM17 SF3B1 TXNL4A U2SURP PRPF19 SNRNP40 ZMAT2 SF3B2 SNRPD2 PRPF8 SF3A1 ZC3H18 CWC25 SART1 UBL5 SNRPA1 BCAS2 SNRPG SF3A2 MTREX SNRPD1 SF3A3 CTNNBL1 PPIH DHX15 SNRPF PRPF31 ALYREF HSPA8 USP39 SF3B4 SF3B6 DHX9 EIF4A3 SNRPE PRP4K HSPB1 CD2BP2 PRPF38A DSP SNU13 BCLAF1 DDX23 SRSF1 DSC1 SNRNP27 CDC40 MFAP1 CWC15 CWC27 CDC5L RBM8A SNRPB WBP11 IK SF3B5 PRPF6 KIN WBP4 SNW1 SRSF7 PHF5A THRAP3 SNRPB2 DHX16 SNRNP200 SMU1 PQBP1 PRPF40A EFTUD2 PRPF4

Column: 41586_2023_6049_MOESM5_ESM.xlsx-Data_S2-Unnamed_3
Caption: We reconstructed a cryo-EM map of the BAQR core complex at about **2**  Supplementary Data 2
Genes (36): SF3B3 SNRPB PHF5A CDC5L SF3B1 SF3B4 SF3B5 PLRG1 EFTUD2 BUD13 SNRPG BUD31 SNRPD3 SNRPF CDC40 AQR PRPF19 XAB2 SF3B2 PRPF8 SNRPD1 PPIE CWC15 BCAS2 CRNKL1 SNRNP200 SNRPE CWC22 SNRNP40 SF3A1 SF3A2 DHX16 SF3A3 SNRPD2 RBM22 SNW1
